Paper: PMC11326131 (part 1 of 2)
Gene lists read by software from the paper's tables and supplementary files (Rummagene). Names were converted to human gene symbols, whatever the organism studied; row order is not kept.

Column: media-1.xlsx-PBMC_loading-Column1
Genes (1851): SKIL, WTAP, DGUOK, UQCRFS1, GIMAP1, CCDC50, PRPF38B, AKIRIN2, RPS11, TCF25, LARP7, RRAGC, CGGBP1, DRAM1, ZFAND5, APEX1, CD2, ANP32A, HMOX1, U2AF1, SLBP, SERPINB1, ARHGDIA, HPRT1, PEA15, ATG12, FGFBP2, CAPZA2, OAZ1, SPATS2L, LUC7L3, PMPCB, LEF1, BIN2, SPHK1, MGST1, ANAPC16, PSMF1, BRI3, MYL12B, NFE2L2, EIF4G2, RAB18, SNRPD2, DDOST, LPAR6, DSTN, ATP6V0B, TCL1A, PHB1, RPL34, PIN1, SCAMP2, CHCHD2, TCEA1, GAPDH, CAMLG, ACOD1, CRBN, POLR2L, GPBP1, ANXA4, OGFR, PTP4A1, CLK1, TMEM248, SLC2A3, ADPGK, ARPC5L, STRAP, GPX4, TRA2B, PPP1CC, OAS3, VDAC2, PSMD8, MRPL27, FERMT3, TAF12, CFP, TNFRSF18, MLF2, TMED10, HSBP1, PCBP1, COA6, HBA2, SERPING1, MSN, SMIM12, YIPF3, XAF1, RPL23, PSMA4, WIPF1, TLE5, SEC11A, RTF1, SDHC, PID1, NICOL1, MARCKS, KTN1, PSMD12, NSRP1, CTSL, LITAF, RSBN1L, LRP10, CREG1, MZB1, GSTO1, RPL4, LTA4H, RPL29, GNLY, UBE2V2, ETHE1, SAMD9, APOL6, RPLP1, PPDPF, BBLN, CAMTA1, LSM5, SRSF5, WDR83OS, RNF167, THRAP3, UQCR10, MICOS13, DUSP2, KARS1, STMP1, RAP1A, MTHFD2, MRPL28, EVI2A, YWHAB, NARS1, SRRM1, TMED9, ILF2, PSMD11, CHTOP, MRPL51, MICOS10, RBPJ, RPL19, MRPL36, JAGN1, IL10, SSU72, C19orf53, HPSE, CIAO2B, FCGR2A, SLC25A37, NDUFA2, CAPN2, GRN, RPL35, RPS6, MARCKSL1, SNRPD3, SNRPB2, PRPF38A, TREX1, PRDX6, RAB10, CCR5, MT2A, IFI35, SCO2, STX4, DNAJC2, KLF2, OSER1, APMAP, G0S2, IDO1, STX11, NDUFB5, TPR, SERPINB9, CLIC3, UBE2D1, ACADVL, PSMD2, AIM2, MAT2B, VPS29, PSIP1, SRSF2, IQGAP2, GTF3A, TAOK3, HMGN3, ACP1, NUCLEOLIN, PLAUR, ITGB1BP1, CACYBP, RPL37A, CSNK1D, DDX3X, PSMG2, PSMB1, ADTRP, NDUFB7, ENY2, HBD, CD52, TSTD1, HES4, MRPL20, DBNL, APRT, CDC42SE1, RAB8A, TMEM258, SERTAD1, MRPS23, SLAMF7, RPL22, ADPRS, SNF8, NEXN, SRSF3, RPS2, PRRC2C, PHF11, H2AC6, TIMM8B, LPXN, QPCT, PRR13, EVI2B, BUD31, PIM1, SRP19, ARL6IP6, DDX60L, ARF1, ATP5F1D, HSP90AA1, NGDN, IL2RG, SMIM7, ERP29, MTCH1, STMN1, UBE2Z, LYN, PCID2, DERL1, ATP5PD, CYSTM1, ETFB, LAMTOR5, CASP8, SEC62, RPS12, PCGF5, CD63, RAB31, JUN, IFI44L, ATP6V1C1, ATP5PB, MRPL57, SHKBP1, ARID5A, ICAM2, PDIA3, PPBP, CCDC12, COA3, CHD1, JOSD2, LDHA, CHMP4B, TAGLN2, CITED2, MRPL41, CD48, S100A10, DNAJC8, SH3BGRL3, EFHD2, PHLDA1, PPCS, NME1, SPCS1, PCBP2, RPL36AL, RBBP7, SEC61G, GBP5, RPL26, WBP2, RAB5A, RAB7A, CD6, PIM3, GABARAPL2, ATP1A1, NR3C1, BUB3, OSTF1, DHRS7, LSM10, DRAP1, PPID, BZW1, UBE2E1, LCP1, M6PR, ABHD3, ANKRD12, CEBPD, DDIT4, DNAJC1, CCDC85B, DNAJA1, MX1, KPNB1, ELF1, RPL28, LAP3, OLR1, PPP1CA, NDUFS6, H2AZ1, STOM, CYC1, COPS5, PPP2R3C, IMPDH2, CXCL2, RPL12, IFI44, IRF7, OFD1, NOP58, PDHB, PTPRCAP, CD247, HMGB1, EVL, SERF2, FDPS, CD83, CCNI, RPA3, CXCL8, GYPC, ARHGDIB, SAR1A, ODF2L, DAPP1, GNAI3, SRP14, JTB, CD38, COX6B1, HNRNPK, S100A11, UFD1, BIRC2, SFPQ, EIF4A1, UBE2I, S100A12, MRPL21, ATRAID, CCT4, SNRPA1, POLR2J, JAK1, PTGER4, GIMAP4, IFIH1, FAM32A, FTL, PSMD4, RPS3, LAPTM4A, PEF1, EEF2, VDAC1, BLOC1S2, AKR1B1, PSMC6, IDH2, PPM1K, SNRNP35, LGALS9, CCDC28A, MNDA, CALM2, ARL4C, PRNP, RBMX, NAPA, ZNHIT1, SPG21, VAMP8, ID2, SEPTIN7, SVBP, PSMB3, TMEM60, TNFRSF1B, GTF2B, EIF5A, TNFAIP3, CCNDBP1, TMF1, ITM2A, EIF4A2, TPRA1, CALCOCO2, RSRC2, PGLS, ZFAND6, SMCHD1, HCST, COX6A1, UBA52, HSPE1, COX16, NDUFB6, SEC61B, IFI27, PSMA7, CSF2, GRB2, SEPHS2, FOXP1, PF4, LACTB, HIF1A, MAPK1IP1L, ZNF24, P2RX4, GLRX3, NDUFC1, TSPAN13, FKBP2, SYNGR2, BBX, CA2, CCR1, ERGIC3, FNTA, C5AR1, JUNB, TMEM70, MBP, OPTN, UBE2L3, SMIM14, PDCD6, LAMP2, CD55, PARP1, LAPTM5, NACA, RAC2, PPP4C, TSR2, CHD2, BLZF1, AHSA1, CCL4, TRIR, CD44, CHMP1B, C1QB, ATP5F1E, RPS13, PIK3R1, FMNL1, UBL5, CALM1, FAU, METTL9, NUTF2, MPHOSPH10, PBXIP1, CFLAR, DEK, RPL5, MTIF3, OS9, TOP1, SYPL1, CLNS1A, YTHDF2, RTCB, AUP1, RBM39, SNX6, EML4, PSENEN, SLC25A39, TMEM50A, H2BC12, MTHFS, PLIN2, SNX9, LAG3, COX17, PPP1R15A, NDUFA12, P2RY10, PDCD5, HSPB1, DNAJC15, PRDX2, LRRFIP1, TMX1, IL13RA1, ASAH1, RALY, MAGOH, RNASEH2B, SPOCK2, PAIP2, POLR1D, SSNA1, CHORDC1, CCDC59, H2AZ2, NDFIP1, RPL18, ISG20, PSMB10, ATG3, CCRL2, TNFSF13B, CD74, HSPA6, SERTAD3, BLVRA, ACP5, ATP2B1, EIF2S1, PPA1, ISCA2, DPM1, DNPH1, SERBP1, RGS19, BANF1, HCLS1, TMEM219, NECTIN2, DUSP4, LIMD2, IFITM2, TUFM, JAML, RSL24D1, GCLM, SRP9, SPPL2A, SELENOK, DOK2, DERL2, SRP54, RTN3, COPE, CYTIP, LSM1, RWDD1, RBM22, TENT5A, CXCR4, RTN4, NRBF2, GABARAP, SGTB, RABGAP1L, FYN, LMNA, TNFAIP6, MED28, GHITM, TRAPPC3, EEF1B2, SHISA5, SELENOF, C1orf162, TMSB10, RNF213, CD47, IFITM1, CXCL3, FNBP1, NCF2, TM2D3, SPAG7, MRPS34, TSSC4, RPL41, CCR7, ANXA2R, LSM7, EIF1, MTDH, AIMP1, TPM4, RGS2, RER1, AKAP13, CD7, CNDP2, RSAD2, NXT1, RGS1, CPNE1, TMEM14B, RPS15, FUCA1, TOMM20, OSTC, MYC, PTGER2, GZMH, EMC3, SDHAF2, ZMAT2, SPI1, HSPH1, RAD23A, PDIA6, RPL18A, IL7R, ATP5F1B, EIF1B, UPP1, DESI1, FGL2, ATP6V0D1, MORF4L1, TUBA1A, SH3BGRL, NDUFS4, STXBP2, HINT1, LGALS2, ARPC1A, NDUFAB1, PGD, TMED2, ARID4B, VIM, SRRM2, LMAN2, PCNP, RPS7, WASHC3, SELENOH, S100A8, NSD3, RAB11A, PPIB, RAC1, PRDX4, ATP5F1A, EIF1AX, IGBP1, RHOC, DUSP6, NDUFA13, DNAJB1, CTSH, NOSIP, TCIRG1, SRI, TMX2, BTF3, NDUFS8, ARGLU1, RPL37, CNPY3, GLIPR2, CDC37, CST3, RPS27L, AZI2, TPT1, TOMM22, ZNF207, RPLP0, GNG5, SH3GLB1, MRPL14, FGFR1OP2, BID, HNRNPDL, YPEL5, RELB, COMMD8, DNAJA2, HSP90B1, LYAR, HAPLN3, SLC3A2, NUCB1, RNASEH2C, RPS8, BTF3L4, PRKAR1A, SNRPG, FDX1, ITM2C, ATP5PF, ZC3HAV1, BCLAF1, TMEM179B, NENF, PPP2R2A, PTPRE, PHF5A, MIEN1, UBXN1, NKTR, SLC31A2, PARP12, TBCA, GSTP1, FIBP, CD9, GNB2, GADD45GIP1, IL27, ASF1A, TSPO, VMP1, NMI, CTSW, RAB1A, EIF3G, VDAC3, EIF3K, ARL6IP5, BAZ1A, TWF2, UBE2B, MRFAP1, C14orf119, TSC22D4, TRAT1, RPL35A, FUS, ALAS2, SUMO2, CGAS, ACTB, C1QBP, COX14, RNH1, ARPC2, ATP5PO, SATB1, ATP5IF1, HERC5, PIK3IP1, TMEM123, ACTR10, AP3S1, RPA2, SPCS3, POLR2K, GLUL, GK, THOC7, SLC25A5, COX5A, MXD1, TRAPPC1, EMP1, RPL24, S1PR4, TMBIM6, PASK, YWHAE, YWHAH, LIMS1, SAMSN1, CDKN1A, VCAN, TSC22D3, LAT, PMAIP1, HBG2, MORF4L2, RPL32, TM9SF2, RAB9A, G3BP2, OTULINL, MS4A7, BSG, BAG1, PSME1, TRAM1, RPL31, GSTK1, CXCL16, COXFA4L3, ATF5, PFDN5, COX6C, SERP1, SMARCA5, JPT1, ATP5MC3, MMADHC, CD40, SOCS3, PRPF40A, UCP2, ITGAE, POLR2G, GIMAP5, SLC7A11, GPR171, SDF4, IFI6, FBL, CXCL1, PARP9, EMC6, CARD16, ALDOA, SPCS2, CTNNBL1, NAA38, TPM3, PLSCR1, NFKB1, RNASET2, LSM3, PSMB4, TGIF1, NRBP1, ZNF267, RIPOR2, GET3, IGLL5, TLR2, MYL6, NAGK, TUBA4A, TNFRSF4, NUB1, BTG2, GSPT1, CALR, GZMK, SDCBP, EIF3H, CALHM6, ZFP36L2, SDF2, PDCD2, PA2G4, CIRBP, UBQLN2, CCL3, RPL11, HBM, ARPC5, PFDN2, CNIH4, IK, PPP4R2, SAT1, FCGRT, CHURC1, PPP2R1A, CCL8, STAT2, PLIN3, HNRNPH3, RIT1, SCARB2, ST13, STAT1, TAF1D, ATP6V1H, PNRC1, FCGR3A, LTAP1, CFD, MS4A6A, AP2S1, OCIAD1, ERP44, DAD1, SUPT4H1, NDUFB2, ENO1, PSMD6, CCT2, SGK1, HBG1, GMFG, PRDX3, LRPAP1, STK4, NSMCE3, LLPH, NDUFS7, RPS23, TMEM176B, PSMC4, DCTN3, SLC38A1, UQCRQ, SH2D2A, HBA1, ILK, PNPT1, MPLKIP, RGCC, NHP2, CYRIB, NBEAL1, SRSF9, PSMD14, AURKAIP1, GLIPR1, FKBP4, TRMT112, CTSD, DDX21, GABARAPL1, PSME2, OST4, RPS27, MX2, GTF2A2, IRF1, RNF149, ATP5MF, PEBP1, NSFL1C, APLP2, WASF2, EIF5B, PDE4B, IRF8, SRGN, PSMB5, SNX2, FTH1, VASP, TAF7, GUK1, HMGN1, FPR1, VPS35, PRF1, COPS6, SNW1, MAX, SNRNP40, MGST3, RPL21, FBXO7, TXNRD1, PPP2R5C, TNIP2, TRAF3IP3, HAX1, VAMP2, NKG7, IFIT1, CMTM6, DDX24, RPL38, STAT3, ATP1B3, CD37, PNISR, EIF3I, DDX46, PDLIM7, LDHB, AGTRAP, HBP1, CKLF, U2SURP, USP15, SDHB, MTPN, SKP1, SNX20, RSL1D1, KHDRBS1, LSM4, ATP6V0E1, TRIM38, MRPS18C, CMTM7, PPP1R12A, SELL, ATP5MK, WIPI2, DNAJB9, GPR108, NDUFA5, ROCK1, CCT6A, SNRPB, CCNH, LGALS1, SOD2, SELENOS, SLC16A3, PLAAT4, UQCRC2, NDUFC2, CD36, NPM1, USP16, PABPC1, MRPL34, PTGES3, SLFN5, RBM7, NDUFA9, COPS9, RAD23B, GOLGA7, RPS27A, POLD4, TOX4, HCK, TBCB, ZFP36L1, UBXN4, NSMCE1, HSPD1, SF3B6, MBD4, ISCU, GNAS, OSBPL8, IER2, EMC7, KRT10, PSMA5, PDCD4, CD14, MAP3K7CL, COX7C, CYBA, GBP2, TMEM230, DEFB1, REEP5, MACROH2A1, SRSF1, OTUB1, SHFL, MEA1, TM2D2, CCL22, RPL27, RNF181, NIPA2, MRPS12, ARRB2, ISG15, RHOH, IFIT2, NDUFA11, MZT2A, SUMO3, EIF6, TIMM17A, IFIT5, CD3D, DCXR, AP1S2, YIF1A, SYF2, SAMHD1, COPZ1, COX4I1, CHMP2A, GZMA, RPS21, PSMB7, CD59, MKRN1, CMC2, CD300E, GLRX, PRMT2, SDSL, PTTG1IP, LGMN, OAS1, ETFA, ZC3H15, ERGIC2, IL1B, SEPTIN6, PPP1R2, LAMP1, DBI, SS18L2, ATP5MC1, MITD1, SRSF7, RPL36, CORO1A, PTGDS, PYCARD, VRK2, EIF3L, S100A6, RPL14, NOL7, HSH2D, NMB, WDR33, PLEKHB2, VAPA, RRAGA, GCH1, PTP4A2, OAZ2, TIGIT, EPSTI1, NUDC, ENSA, HNRNPA3, RPL7L1, OSM, INSIG1, LBH, CIRSR, TMSB4X, EIF4E2, RHOG, NFKBIA, OAS2, CAP1, TAGAP, BST2, APOBEC3G, CTSC, GTF3C6, PDAP1, RPSA, CD2BP2, YIPF4, STX7, IFI16, IL1R2, SERPINB2, POLR2E, TMEM160, GNG11, TTC1, FYTTD1, GCC2, CREM, CNIH1, ATP6V1F, SQOR, FAM107B, NDUFV2, OASL, TMEM243, SUCLG1, GIMAP2, EXOSC1, MDH1, BIN1, RSRP1, SMCO4, LEPROT, UGP2, RAN, GPR183, CD96, DDX39A, PSMC2, CDC123, FCER1G, XRCC5, IFITM3, CLDND1, RAMP1, COXFA4, KLRD1, TERF2IP, RIGI, RALA, IDH3B, RNF130, NDUFA8, MRPS7, MPHOSPH8, RPL13A, MYL12A, UBE2A, DUSP5, CMPK1, CCNG1, ARL5A, MYO1G, PSMC5, RSF1, IL32, HNRNPM, HNRNPC, RAB2A, SRSF4, ADIPOR1, N4BP2L2, CD69, CTSZ, SBDS, TYROBP, HERC6, IL1RN, TNFRSF1A, LEPROTL1, TANK, DYNLT1, CD58, THBS1, UQCRB, BLOC1S1, IL10RA, ANXA5, WSB1, ICAM3, ANPEP, DNTTIP2, BLOC1S4, LYSMD2, MRPL32, POMP, ATP6V1E1, SLTM, CNBP, ABRACL, IFI30, SOCS1, RAB13, HERPUD1, TMEM147, EIF3F, CSDE1, DYNLT3, MRPS21, IFIT3, MAFB, EIF3M, TYMP, RPL15, TIMM13, DNAJB11, TCP1, SERPINA1, ARF6, RPS3A, HIKESHI, PANK2, POLR2F, CAST, CPVL, EGLN2, CD53, RTF2, PKM, MRPL23, RPL27A, RBX1, XRN1, SMIM26, TMA7, EDF1, TNFAIP8, CHMP5, VMO1, COX8A, VCP, HESX1, UBC, FKBP1A, DEGS1, SF3B1, NT5C3A, SDHA, NEDD8, NANS, RPS14, YY1, HSPA9, BCL2A1, BNIP2, HAVCR2, C3AR1, NECAP2, EIF2AK2, BTG1, SRSF11, FNDC3B, SF3B5, BTN3A2, RDH14, NDUFB9, IL10RB, DDX18, CYRIA, THYN1, MCUB, PILRA, NOP10, RACK1, SNCA, MRPL47, CTSS, G3BP1, MOB4, MS4A1, LAMTOR1, TMEM165, NR1H2, KYNU, IGSF6, PPIA, TXNL1, ALOX5AP, SSR1, GDI2, CLEC4E, NUDT5, TGFBI, FABP5, DDX17, MAF1, SNX10, TSC22D1, RAB14, MSL3, ARL6IP4, SCNM1, NCBP2, CELF2, RDX, C12orf75, TRIM22, ABI3, FYB1, PRELID1, NAP1L1, ANXA7, UBE2F, ATP6V1G1, ANXA2, DUT, SNAP23, SNRPE, AKIRIN1, HNRNPF, JCHAIN, ANAPC11, SLC39A8, STUB1, ACSL1, ADA, CLEC2D, RPS20, ELOC, DECR1, PCMT1, STOML2, CDK2AP2, EPC1, YBX1, SYAP1, SRM, XRCC6, PARK7, ARLN, BTG3, HSD17B11, SF1, FBXO6, TOMM7, PDCL3, LY6E, CCT3, RAD21, RNF7, YIPF5, TDP2, IRF9, CD86, LAMTOR4, PAPOLA, DNPEP, LCK, SCAND1, PLAC8, MRPS16, ORMDL1, CFL1, HNRNPA0, CASP1, STIP1, SSB, ANXA11, TMCO1, HELZ2, SPP1, ANP32B, MED4, POLE4, ATOX1, GMPR, RRP7A, NUCB2, RBCK1, ORAI2, CST7, RORA, REL, SLC43A2, TMEM167A, RGS10, MRPL18, SQSTM1, AP2M1, S100A4, HLA-DRB5, CARD19, NINJ1, PPIG, SFT2D1, SLU7, ZNF331, CASP4, WARS1, FOS, MZT2B, RESF1, EEF1D, RHOA, CYLD, UBE2D3, SIRAL2, PRMT1, RPLP2, FPR3, ESD, FKBP3, PRDX5, CD3G, RPL13, PARP14, CD164, BNIP3L, UQCRH, FAM162A, HNRNPA1, SON, ARPC4, TUBB4B, COX7A2, UBE2L6, RPL3, ARPC3, PDCD10, ALDH2, RBMS1, GBP1, RPL23A, CBR1, SCAF11, WDR1, ATP6AP2, H4C3, TMEM140, CCL3L1, ATP6V1B2, TNIP1, GBP4, BCAS2, TMOD3, NCOR1, RPS26, ADSS2, MATR3, TMEM59, TBCC, ATP5F1C, ANKRD22, PTMA, RILPL2, NDUFAF3, PSMC3, TIMP1, THEMIS2, PAFAH1B1, SP100, ACTR2, NDUFS5, PSAP, LGALS3BP, PPP2CA, CXCR3, SYNE2, RPS10, PYURF, SSR2, SUB1, DPH3, CLTA, MAP2K1, NOP53, MAP1LC3B, RANBP1, DDT, UBB, PSMD7, EIF3J, XBP1, SAP18, RPS29, PPHLN1, HSPA5, RPS15A, CISD2, ARPP19, LSM6, ADRM1, COX5B, SIVA1, RHEB, RTRAF, SDS, IL4I1, ARL6IP1, RPS28, UFC1, ARF5, RAB5IF, HNRNPR, ARF4, CCL2, GCA, CCDC90B, PTPN2, RBM17, EIF3D, ZNF706, GPR137B, SNRPC, CKS2, FCN1, TNFSF10, CSNK1A1, RTP4, LAMTOR2, CHMP2B, PRDX1, MVP, YWHAQ, FKBP11, TXNDC9, CANX, LYZ, COX7A2L, UXT, HIGD2A, CYB5R4, ENG, ACTR3, RPS4X, PPT1, CHST12, YWHAZ, PLEK, CD8B, HSP90AB1, HDDC2, CMPK2, PSMD13, DDIT3, NPC2, TIPRL, SRA1, SUGT1, DYNLL1, NAA20, EIF2S2, MTCH2, RIPK2, CALM3, SAMD9L, DPY30, SELENOT, EEF1A1, BAX, TAX1BP1, RPL9, PDXK, PSMB2, EID1, NPL, CCT7, CIB1, ABI1, PFN1, UNC50, HP1BP3, VAMP5, ID3, PAK2, RPL6, CD8A, IMP3, CSTB, SARAF, ADAR, RPS19BP1, GSDMD, GAPT, SNX3, HBB, GZMB, CAVIN2, CD68, IDI1, MYDGF, SNU13, MCL1, ZNF277, NDUFB10, NDUFS2, KLF6, CCT5, ZFP36, CD3E, KDELR2, ECH1, S100A9, OCIAD2, PPP1R7, GBP3, TECR, PSMA3, TINF2, HNRNPU, NAMPT, SLC25A3, TARBP1, RAP1B, DPP7, CAPG, SMC3, TIPARP, APOL3, SKIC8, NDUFB4, ERH, C11orf58, SDF2L1, PLEKHJ1, UBE2D2, DCK, UQCRC1, H3-3A, MOB1A, AKR1A1, DHX36, TXNDC12, AQP9, MAGED2, ZNF655, TXNDC17, CYP1B1, BIRC3, EWSR1, CEBPB, CTSB, IFNG, TFG, SAT2, EMC4, CYCS, IFNGR1, FAM177A1, NUPR1, RPIA, EIF5, SSR3, CLTB, CXCL10, ATP5MJ, TMEM9B, C1orf122, RPL30, APBB1IP, SESN3, SPART, HNRNPA2B1, P4HB, FUBP1, LGALS3, VTI1B, CCT8, RNPS1, MRPS6, STK17A, RPS16, CCSER2, ARID5B, FKBP8, ATP5MC2, SNX17, RPL8, CAPZB, SELENOW, MED10, DNASE2, RPL17, EMP3, SNRPD1, COMMD6, SMIM29, TSG101, RPL10A, ACOT9, CBX3, MAPRE1, CCL7, MS4A4A, CHIC2, APOBEC3B, HMGA1, BRK1, CNPY2, KMT2E, XRN2, TLN1, SP110, SOD1, UBE2N, HM13, TMEM126B, COMMD5, TRADD, CLEC2B, UBE2E3, ATF4, SF3B2, RPS24, DYNLRB1, DNAJB6, NDUFA1, EIF3E, B2M, GPX1, COPB1, NDUFB3, FXYD5, CYTH1, MGAT1, MRPL22, COTL1, IRF2, TMEM170A, SEC11C, DAZAP2, MESD, RPN2, SP140, COMMD7, TALDO1, EIF4A3, CXCL11, DUSP1, COMMD3, RPL7, TMEM208, DUSP11, ZEB2, SPTLC2, CD27, RNF13, CHMP4A, ELOB, MEAF6, ARPC1B, PPIF, MMP24OS, PPP1CB, HSPA8, DOCK8, KIF5B, MMP7, TXN, RPSA2, RNF114, MPC2, TRIM69, ZFAND2A, H3-3B, SUMO1, ITM2B, HMGB2, ZRANB2, CCNL1, KRAS, HTATIP2, RAB32, TUBA1B, PLA2G7, TPMT, CDC42SE2, NDUFS3, RAB8B, TMED5, EAPP, EZR, GIMAP7, ORMDL2, C9orf78, HEXB, ANXA1, IVNS1ABP, ADM, CDC42, PSMB6, GADD45B, RPS5

Column: media-1.xlsx-Human_Liver_loading-Genes
Genes (1933): RPL8, RPL31, RCAN1, EIF3D, C1QA, NR4A2, LAMTOR4, MPST, CYP2C9, TPI1, CCL3, MYL12A, NDUFV2, GZMA, RARRES2, HINT1, NAP1L1, ST13, AK3, PSMA5, SLC25A1, MTCH2, MT1M, DYNLL1, GADD45GIP1, FKBP2, CD14, SRSF5, MSRB1, CNIH1, GLUD1, ALDH2, HAAO, KHDRBS1, HSP90B1, KCTD12, PDIA4, FIS1, RNF145, RPS11, HBD, PTGDS, RPL18A, KRT8, PSMB7, CKS1B, CSNK2B, SLC44A1, C5, HINT2, FTCD, EEF1D, SMIM26, RAC2, EIF1AX, TPRKB, KRT7, SAA2, MLEC, SELENOH, UBXN1, BCAP31, RPL27, SERPINA7, ITIH3, NHERF2, APOA1, SERPINF1, DDX24, PRDX5, VAPA, RPS21, ABCC3, SLC25A39, MPC2, MIDN, G0S2, MT1G, GLRX, RPS4Y1, SPI1, C11orf58, LRRFIP1, APLP2, RBP4, RPN1, LY96, EIF1, GRINA, FXYD2, MMRN1, PGM1, S100A10, DDIT4, TAGLN, TXN2, SNU13, SAA4, NDUFAF3, CYBA, RGS2, ANP32B, SDF2L1, RAMP2, PYURF, ATP5ME, COL1A2, LONP2, CREG1, PTP4A1, ACSM5, ATP6AP2, EEF2, AP2S1, ALAS2, YWHAH, MYL9, LMO4, AGPAT2, MZT2B, ASGR1, GSTP1, RRM2, NENF, HAO2, VAMP8, TOMM7, RPS17, TOB1, RPL10A, PSMC3, S100A12, CCT8, RPL28, CYB5A, GGH, RHOG, SNX10, SUMO3, DDX17, AGT, OS9, RPL36A, TOP2A, FRG1, RTRAF, CSF1R, UBC, CRIP2, ISG20, HRG, S100A9, F9, ABCB4, YBX3, TIMP3, LSM2, SELENOW, MGST2, RSPO3, CD302, MRPL20, GRN, TACC1, CCL4, SDHC, RAB2A, RNASE6, TFR2, RNF181, CCL5, ZFP36, SOCS3, TXNL4A, RNF213, ACTB, SDC1, GAMT, APOH, PROX1, BZW1, FAM107B, CHURC1, APMAP, SRRM2, PCNA, TSPO, PLPP3, SRRM1, ERRFI1, UFC1, BANF1, ANAPC16, MGAT1, FCER1G, PCLAF, GPX3, NDUFS6, LAMP1, IL6ST, CPVL, NFIA, CTSH, CRLS1, EIF5, PPP1CB, RHOC, FGFBP2, GTF3C6, MGST3, PPBP, PET100, TFF1, RAD23A, LMNA, MRPS34, SPINK1, TMEM123, UBE2J1, KPNA2, UQCRH, RPSA, NMT1, COX6B1, MRPS21, RBM39, HMGB2, FAM162A, TSKU, SERPIND1, GPX4, DPM3, BRD2, HMGN3, SRPX, GPT, SORD, MORF4L2, CYB5R3, EIF3H, FYB1, FGL1, RPL32, HNRNPU, RPS10, HERPUD1, IFITM1, SDC2, H3-3A, UQCRQ, CCL23, ACADM, TMEM97, ATF4, CAMTA1, NDUFC1, PRELID1, STUB1, NDUFS2, PROC, SMIM19, EIF3G, KDELR1, RAB11A, CXCL16, RPS18, ETFB, ARF6, LAPTM4A, SHMT2, ARPC1B, GTF3A, CFLAR, PCK2, NADK2, ID2, ERGIC3, PNKD, PSMB5, TPM1, SCAND1, C4BPB, STMP1, HACD3, CNBP, NDUFB5, CIB1, UGT2B7, FAM120A, LAMTOR5, NDUFA13, ECI1, GPSM3, BEX3, MRPL55, FCGRT, STAB1, IGFBP7, RPS3, SMLR1, SERF2, DSTN, ECHDC2, PTPRC, RBIS, EID1, COX8A, TCF25, CAVIN2, SLC38A2, SF3B6, APOC3, HSP90AA1, UBE2C, ARPC4, TTC36, CCT3, TUBB, BLOC1S1, GCSH, CUTA, PTMS, LSM5, HLA-C, EBNA1BP2, REX1BD, CITED2, DDX46, UBE2D3, CAPNS1, GZMH, TECR, SLC4A1, DAZAP2, SOX4, SDHD, LSM4, RNASE1, DNAJB9, SLC7A2, IL7R, AHSP, NONO, SMAP2, RPL23, LSM7, MFSD2A, AQP3, EMP3, PLAC8, CAVIN1, HYAL2, FAM174C, GNLY, EIF3A, PEPD, MKKS, TUBA1C, SVIP, MSMO1, EIF3J, CD69, SOX18, PCBD1, RPA3, CPS1, CD59, DYNLRB1, PSMB8, MT-ND5, GZMK, AQP9, EIF3K, CDK2AP2, CAPZB, UQCRC1, VKORC1, ALB, FUOM, GNG5, UROD, NSA2, MT1H, CD3E, EGFL7, A2M, MRPS18C, CCT4, PSMA7, FN1, IGFBP3, PC, HJV, STARD10, RPS23, SURF4, TKT, RAN, POLR2J, SMIM14, ERP29, DUSP2, UFM1, BRK1, FCGR3A, DBI, CD151, GSTK1, AURKAIP1, CXCL12, DEK, CYP3A4, CIAO2B, NQO2, DEPP1, TMSB10, VDAC2, ATP1A1, EEF1B2, EIF6, PFDN2, PIGR, ACOX1, KLRF1, SLC25A5, ATP5MC2, HBA1, FCN1, FTH1, C1QC, APOC1, YY1, EMC6, FABP1, NR2F1, PPT1, MAOA, F8, LAMTOR1, RHOB, HMGN1, SNRPB2, ECI2, TXNDC17, HNRNPA1, AKR1C2, DAD1, CYC1, COX6C, YWHAE, MRFAP1, FCGR2B, PERP, TUFM, ITM2C, F5, APP, HLA-DRA, NTHL1, IFITM3, TMEM219, GDI2, CTSZ, CXCL2, EDF1, CCL14, SIGIRR, METTL9, HLA-B, RPL19, SUMO1, RPN2, P4HB, MRPL41, CPEB4, COX7B, DHRS3, NDUFA1, TALDO1, SERPINA10, ETFA, KIF22, TCEAL4, PLPP1, PIN4, RAB13, NDUFA3, APOA4, MSN, ITGB2, FGL2, APOE, KDELR2, GATM, SH3BP5, YWHAZ, DECR1, SELENOT, HDGF, AQP1, CD99, ITIH1, CALM3, TAT, HSP90AB1, AOX1, NDUFV1, ARLN, FAH, PTP4A2, SMC4, BSG, COL18A1, FGG, NR2F2, ABRACL, ZNF593, RACK1, HNRNPA2B1, SPP1, DDT, NNT, VPS28, IDH1, CYBB, SUPT4H1, LAPTM5, GLUL, VSIG4, HSD17B4, HPN, MT2A, PHB1, MYO1B, RPS26, CIAO2A, ELOC, MT-CO2, COX5B, DERL1, CSDE1, SAA1, F10, CFH, ATP5F1C, NUCKS1, LAMTOR2, NPC2, DUSP23, TERF2IP, EPHX1, CRYL1, CYP2E1, IFI16, MYLK, AZGP1, CD163, ELOB, TRA2B, MDH2, KRT10, ALOX5AP, RBM8A, RPS27L, ZNF706, COX14, HSD17B6, EIF3F, ATP5F1E, SPCS1, AFM, AGXT, CTNNB1, VTN, CP, SLCO1B3, SDF4, IL1R1, ATP5MF, RPS27A, PGAM1, SRP72, ADI1, NHP2, HLA-DQA1, AHNAK, EIF4B, SRSF9, TPM3, CCDC85B, CD44, AIF1, MRPL12, SAR1B, HCST, COPS9, ARF1, HLA-E, JUNB, RPL37, RAB32, RPS28, CAPZA2, G3BP1, SNRPG, TMA7, TMEM141, PXMP2, BHMT2, SGK1, RPL5, DCTN3, CLIC1, ALDOA, CD48, SRM, CDV3, LEPR, RALY, MRPL33, FAM133B, HES1, ITGB1, ATP5MJ, TMEM256, S100A6, CCND3, MRPL27, DMAC1, ANG, ENY2, CSTB, PSMB1, EIF1AY, C1R, H1-0, DCN, BCHE, CXCL10, CALM1, SLC27A5, ASAH1, EIF3M, RSL1D1, HNRNPC, TM4SF5, RPL7, TMEM230, CFI, MICOS13, CCDC167, RND3, IGFBP4, SLC7A7, LCP1, CYP2D6, SULT1A1, SNX5, MYL6, PSMC1, TMEM14B, CYCS, MTDH, SUB1, CMPK1, SET, APRT, NFE2L2, BIRC5, LYPD2, MAFB, RPS15A, MSR1, HSD17B11, MDH1, PSMB4, SUCLG1, ATP6V0E1, ANGPTL8, PPP1R14A, NDUFA2, FASN, EBP, SELENOF, BTG2, C19orf53, C12orf75, OIT3, MS4A4A, PSMB9, BAX, ACADVL, IFNGR1, DUSP1, CXCL8, MTPN, CAV1, ERG28, UQCR10, IRF1, GLO1, GSTO1, ARL6IP4, NDUFA10, DNPH1, PRSS23, OCIAD2, IGL, MTHFS, CNPY2, CST7, KLRD1, CD320, SSU72, COXFA4, CAPZA1, MESD, TPSB2, CYP2A7, ERLEC1, PSMC5, PRG4, SCP2, CA1, CA2, CALHM6, CCS, PPP1CA, HAGH, HEBP1, KLRB1, LRG1, RPL34, LIPA, FDPS, PARP1, RPS4X, ADH4, SULT2A1, JTB, TCP1, SELENOS, C1QB, NUPR1, QPRT, ZFAND5, ACTN1, EIF5B, MICOS10, NRP2, SDHB, OAZ1, TCEAL8, UGDH, POLR1D, METAP2, UGT2B4, CLU, EMP2, CD37, PHPT1, TOMM20, RDH11, EIF4EBP2, RPL36, PLA2G2A, SDCBP, SPCS3, PRKAR1A, ALDOB, RPS3A, MT1B, ARPC5L, LRPAP1, HLA-A, NDUFAF8, PCSK6, POLR2I, ESD, PRAP1, CNN3, APOA2, SDC4, CDC37, MT1X, TNRC6B, RAB5C, KGD4, PRDX2, CD74, HNRNPK, HAO1, DDX5, PBLD, SLC40A1, MCL1, RPS2, TCIM, C3, MTLN, CEBPB, MT-CO3, MARCKS, AKR1B1, TPM4, PRDX4, PLP2, NSRP1, WDR1, SCD, HEBP2, UBE2B, OCIAD1, GNAS, CD5L, CELF1, CRP, BIRC2, ACP5, HADHA, NAA38, LDB2, GYPA, TM4SF4, OAT, YPEL3, DDX39A, MGST1, GHITM, ALAS1, DGCR6L, NIT2, CCL21, PPIB, PPP1R16A, HLA-DPA1, ITLN1, CSNK1A1, EIF3I, PRR13, CELF2, AUP1, TLCD4, LYZ, MT-ATP8, LRRC59, TIMM17A, FDFT1, ACAT2, RNF7, CKLF, EIF3E, HBA2, SURF1, PRPF38B, TST, F2R, UBB, MYL12B, SQSTM1, SDS, HLA-F, DUT, EEF1A1, RBP7, NR3C1, FGB, AP2M1, RPL11, PSME1, EIF1B, FMO3, SNRPE, PEBP1, COMMD6, TPP1, MMADHC, ANAPC11, CD81, FAM177A1, INMT, SLC25A47, PMVK, DRAP1, TAX1BP1, PCBP2, BLVRB, LST1, PPA1, CCL4L2, PSMA1, CHMP2A, FAU, MAOB, DDOST, UBE2L3, MLXIPL, PSMB6, SARAF, ARHGDIA, RDH16, PSMD4, ACADS, PDIA3, SH3BGRL3, ENO1, NDUFC2, APOM, LIMD2, NDUFB9, IFITM2, ANGPTL3, CKS2, RBM3, FBP1, ACP1, DPYS, SELENOK, LBP, COX7C, MPC1, ANXA6, GCHFR, VAMP5, RPS15, NDUFS5, LRP1, IL2RB, ANXA4, C6, CHCHD2, ACAT1, PTMA, NPM1, CYRIB, SNRPB, CES1, RER1, ETS2, CYP2B6, S100A13, SPRY1, PIPOX, IL33, SHMT1, SNRPD1, LSM8, FCN2, MUC1, PAPOLA, EIF4A2, CPM, JUN, XCL2, ADH1A, HSD11B1, TM7SF2, CCNL1, TNFRSF1A, FMO5, RCL1, ATP5PD, CMTM6, CLTA, FNBP1, EPAS1, PTGR1, DNASE1L3, NBEAL1, CAP1, MRPS16, LIMS2, CCNI, CCL3L3, SELENBP1, PF4, RBP1, LYAR, RPS14, GC, NKG7, GPX1, TAGLN2, DNAJA1, COX7A2L, ICAM3, GYPB, SEC11C, B4GALT1, HSPG2, RPS7, RAB5IF, NME1, TUBA4A, MS4A6A, LMAN2, ERH, PTTG1, UGT2B15, PON1, CCND2, RTF1, TDO2, IL32, HNMT, CYP8B1, GSTA2, RPL37A, SERPINA5, RPS9, ATP5F1B, CST3, TCEA3, VPS29, MS4A7, HLA-DMA, UBE2G1, TTR, GLYATL1, ADH1B, SCAF11, RPL12, MPHOSPH8, AMFR, CLEC14A, MBL2, EIF5A, CPB2, CMC1, PRMT2, CD63, SEC61B, COA4, DNAJC3, PIP4K2A, MCRIP2, NPDC1, INSIG1, FYN, IGF2, JCHAIN, RPL22L1, GPAM, TYMP, ACACB, SRSF2, GMFG, IQGAP1, FABP4, PSMD7, NNMT, RPS25, TMED9, CYP3A5, UXT, SERPINC1, ADGRG6, MAN1A1, ARL4C, TRMT112, C1QBP, CD7, BBLN, CTSC, TCEA1, NDUFA5, LIFR, ALDH4A1, ID3, BAAT, REEP6, KRT19, EVL, ACOT13, MAT1A, EVI2B, RBP5, CFL1, MARCKSL1, ORM1, ATP5IF1, MYH9, SERPINA11, MRPL40, TCEAL9, RPL41, RPL29, IL13RA1, RGS1, LCAT, PSMD8, RNF130, HNF4A, IDI1, NCOR1, CD24, PPP1R15A, BST2, VCP, TMEM167A, RPL3, ACTG1, PCSK7, SNRPC, PTGES3, MTIF3, IRF2BP2, RPL17, C1orf162, SRGN, DNAJB1, VIM, HIPK2, NDFIP1, GABARAPL2, CXCL13, HMGN2, UBL5, FOSB, SON, MT-ND2, TMEM176A, MRPL51, SERPINB6, PFN1, CFD, IGLL5, MRPL23, MARCO, ARL5A, SNCA, DHRS7, RPS16, RABAC1, AK4, RPL6, ATF5, ATP5PF, MUC5B, C4BPA, SLPI, LGALS1, CCN1, LDHB, RAP1A, SERPING1, NDUFAB1, SSR2, ATOX1, SLC22A1, F2, PPDPF, H1-2, AADAC, ATP5MC1, CSTA, RAMP1, EIF4A1, CDC42SE1, RPL13A, C6orf62, TPT1, LGALS3, LSM3, NDUFB4, GZMB, SLC22A7, PAH, PSMA3, COL3A1, NDUFA6, FXYD5, RPL27A, GJB1, OST4, CES2, LITAF, FKBP1A, PLAAT3, GSTZ1, APCS, RAB1A, KNG1, HIGD1A, SRSF11, ARPC3, SF3B5, ABCA1, EHHADH, BUB3, ARF4, SNX3, FKBP8, CLEC1B, HMGA1, SC5D, TRAM1, UBE2D2, FGA, SAP18, MEIS2, PAIP2, B2M, TMEM37, TMEM50A, NR4A1, UQCRFS1, C1orf56, AREG, H2AZ1, HAMP, ACAA1, LARP7, TGFBR2, ACTR2, NDUFB11, PLAAT4, TIMP2, RIDA, CHST12, C8G, IDH2, NCOA4, POR, RPL14, RPL21, PRDX1, POLR2L, NDUFV3, CYP4F3, ATP5PO, CLDN5, KLRC1, RPS20, NDUFB10, ARPC2, TIMP1, ASGR2, TM9SF2, RPLP2, CYP3A7, RPS12, STMN1, PPP1CC, CYP2C8, CISD1, HPD, FOXP1, AHSG, TAPBP, LGMN, MAP1LC3B, ZFP36L1, CFHR3, RPL13, ETNK2, ALDH6A1, ACADSB, ISCU, RPL18, PIM2, TPM2, ALDH1A1, PPP2R5C, ROMO1, MANF, POLE4, ATRAID, CRIM1, MORF4L1, ELF3, VWF, HEMGN, PRRC2C, HIF1A, RAC1, CD27, PDLIM1, POSTN, GNB2, CCL16, UBXN4, ISOC2, MAF, HP, S100A4, H1-10, MNDA, PRXL2A, LCN2, RPL35A, ALDH1L1, LYVE1, TMT1A, ACAP1, ASS1, SERPINA1, SEC61A1, SERPINB1, MZT2A, TXNIP, CBR1, TMEM208, PLG, CD9, CNN2, PARK7, VCAN, ORM2, KLF2, CD36, NAMPT, NDUFS7, YBX1, DNAJB11, EIF4G2, GNAI2, TMEM59, HADHB, SFPQ, NCOR2, DCXR, AKR1B10, FTL, HNRNPH1, HNRNPDL, SLC39A14, CALR, TSC22D3, DNAJC15, NDUFS8, GJA4, PGLS, ANPEP, SF3B2, TCN2, REEP5, MASP2, VCAM1, SNRPD2, TSTD1, HNRNPA3, ATP1B3, TYROBP, FCN3, XRCC6, CHPT1, WASF2, PCK1, SLC13A5, ATP5F1A, ATP5F1D, RBM25, CTSW, G6PC1, PABPC4, RPS6, MMAB, ZC3H13, SPP2, RAD23B, UQCR11, HBB, SPON2, ANXA2, EIF3L, MT-CYB, CFB, HPX, SELENOP, HADH, PPIG, PTPRB, CD53, CXCL3, FOS, HGD, NUDC, UQCRB, SORBS2, C11orf96, HMGCS1, PDCD5, PA2G4, AKR1C1, PEMT, RPL9, SPARC, CLEC4M, AR, PPP4C, RPL38, XRCC5, CBX3, ATP1B1, HMOX1, SPCS2, ACSM2B, ACTN4, SOD2, TM4SF1, TFPI, AP1S2, NDUFB1, TOR1AIP2, HIGD2A, YWHAQ, PECAM1, KRT18, PON3, MRPL57, CTSL, TCF4, BKGD, PLTP, NDUFA12, TMEM258, QDPR, COX6A1, FUS, PRCP, ADH1C, COPE, C7, GTF2H5, CAT, SEC61G, PABPC1, VMP1, ARG1, CTSS, MLF2, ATP5PB, EIF2S2, NDUFS4, RXRA, SUCLG2, HP1BP3, RBX1, C8A, NOP10, PSMA4, ARRDC3, ETS1, EDN1, CHP1, HAX1, H3-3B, NUCLEOLIN, CRELD2, SLC25A6, ATP5MG, WSB1, SUMO2, UGP2, RPS5, PCBP1, KLF6, PGK1, SF1, NDUFB6, MYO1F, TMSB4X, CAST, RAMP3, IER2, MYDGF, FKBP5, PGRMC1, PDLIM5, GTF2A2, CLEC2B, S100A11, XBP1, MRPL14, CD52, LTAP1, FXYD1, RNASET2, SAT2, CD79A, GSTA1, CXCL1, BTG1, HDLBP, OSTC, COX5A, F12, POLR2K, H2AZ2, CYP2A6, YIF1A, HABP2, NHERF1, AMBP, ATP6V0B, MAP2K1, TOMM22, SEPTIN7, IFI27L2, CHCHD10, CTSD, RPL23A, GIMAP7, UQCC2, HSPA1A, AAK1, COA3, SERINC3, FGGY, NUCB2, H2AJ, RPLP1, CDC42, SRP9, A1CF, HSPA8, ECHS1, NUCB1, LEAP2, ABAT, MST1, MT-ND1, TOP1, PPP1R1A, TMEM205, RGS10, TIMM13, FDX1, NDUFA11, SRSF3, CHCHD5, TUBA1B, TFF2, RHOA, RPLP0, SCGB3A1, ATP5MC3, RPL39, ABHD2, TTC39C, TLE5, HPGD, SERINC1, C1S, POLR2F, HMGCS2, ACO1, APOB, ADH6, INSR, DEFB1, ADIRF, IGFBP1, UQCRC2, PKM, CRHBP, ATP5MK, ANP32A, NDUFB3, S100A16, APOA5, AKR1A1, GOLIM4, ACAA2, SH3GLB1, LDHA, RPS27, SKP1, SSR3, MACROH2A1, C9, POMP, RBMX, SMDT1, HSPE1, HNRNPD, CD3D, MPEG1, BGN, HNRNPM, CD68, PSMB3, CARHSP1, TF, ITM2B, CLPTM1L, CXCR4, N4BP2L2, GRHPR, MT1E, SPATS2L, GUK1, COX7A1, LY6E, H4C3, COX4I1, COMT, CLEC4G, HLA-DQB1, TMCO1, KTN1, TIMM10, HNRNPF, RPS24, ZFP36L2, MRC1, ARPC5, HNRNPR, CERS2, CCN2, IGFBP2, TNFSF10, STOM, RPS19BP1, COX17, GLRX5, ENSA, UGT2B10, CIRBP, POLR2J3, ALKBH7, DUSP6, CD2, ZNHIT1, PRDX3, ANXA1, RSL24D1, HSD17B12, MEF2C, SPARCL1, TMEM176B, GYPC, EGR1, TRAPPC2L, CAMK2N1, TNFRSF17, HOPX, RPL26, JUND, GAPDH, KLF9, OXA1L, UBA52, JPT1, KLF4, UBE2S, APOC2, MRPL34, TMEM160, LGALS4, SERPINA6, PNISR, SLC38A4, RTN4, LAMP2, NFIC, RANBP1, TMBIM6, CYP27A1, PPP1R18, MT1A, ARHGDIB, CISD3, SOD1, RPS8, UBE2I, CLTC, MGMT, TP53INP1, CEBPD, ACSL1, GNMT, NUDT5, TOMM5, TRAPPC1, GLYAT, FKBP11, CD38, PIK3R1, HLA-DRB5, SAT1, PSMA2, STOML2, SH3BGRL, SEC11A, DPYSL2, AIMP1, HSBP1, SERPINF2, DHTKD1, PSAP, ANP32E, HMGB1, SLC25A3, S100A8, NEDD8, GIMAP4, LGALS2, RAB7A, IGF1, RNH1, KLKB1, CTNNAL1, BRI3, CORO1A, ZC3H15, TMEM147, DYNLT1, TMED2, TYMS, MT-CO1, TFF3, ESRRA, MGP, NACA, TMED10, PYCARD, MSRB2, ATP6V1F, SSR1, CD164, COX7A2, AKAP9, PFDN5, COL1A1, DDX21, RNASEH2C, SERP1, MT-ND6, HSPA5, NDRG2, RDX, SNRPD3, AIG1, AKR1C4, SRSF7, SIVA1, GADD45B, VSIR, TMEM14C, CCT7, EI24, LTB, MT1F, ID1, MIF, HCLS1, SERPINA4, IL1RAP, SLC2A2, A1BG, SNRPF, MRPL54, GNG11, ECH1, CYP4A11, HSPB1, ARL6IP1, APOF, PRMT1, HPR, PON2, SNCG, COTL1, SYF2, CD247, DHRS4L2, MRPL37, RWDD1, ACSM2A, RRBP1, CANX, NTN4, C2, CALM2, CLEC7A, SERBP1, RPL22, VDAC1, ANXA11, MYADM, DYNC1I2, ARL6IP5, CFHR1, CRYZ, TIMM8B, C12orf57, SPTBN1, ST6GAL1, DDX3X, HLA-DPB1, VOPP1, CRIP1, C8B, PRF1, ARL4A, CYSTM1, LEPROT, GSN, CTSB, TGOLN2, CCT6A, NOP53, DNAJC19, SSR4, TGFBI, MRPS12, ZFAND6, IER3IP1, MT-ND3, SLC25A37, HBM, TMEM220, SEC14L1, RPL10, RPL30, FBL, RPL4, PNRC1, PROS1, HLA-DRB1, HSPA9, KHK, PDK4, MRPL52, NFKBIA, IQGAP2, MBNL1, HNRNPA0, SRP14, PHB2, RPS29, TPSAB1, ACTR3, OAF, DEFA3, TGFBR3, PSMB2, NDUFB8, KPNB1, NDUFB7, TUBB4B, FAM167B, NUDT8, LSP1, CASP4, ENG, HSPD1, CIDEB, ARGLU1, PLD3, NFIB, ADH5, IL1R2, RPL24, BNIP3, ITIH2, PPIA, MT-ND4L, YWHAB, NOL7, RPL7A, CPE, EBPL, RPL35, UCP2, HNRNPAB, BHMT, ERGIC1, TBCA, CALD1, TXN, FABP5, KRTCAP2, SLIRP, PLIN2, MT-ND4, CWC15, PDIA6, LMAN1, WDR83OS, PSME2, MT-ATP6, SLC27A2, ATP6V1G1, ANXA5, ACTA2, SYAP1, CCND1, ASL, CD4, ADRM1, RPL36AL, BTF3, POLR2E, CFP, BNIP3L, MRPS15, RHEB, ZEB2, GADD45G, SSBP1, TRIR, CALCRL, SLCO2B1, PRDX6, JAK1, SCCPDH, NDUFB2, GPX2, CFHR4, IFI27, HSD17B10, TGM2, TSPAN7, ANKRD12, SEC62, VAMP2, RPS13, DDX18, RPS19, MTTP, RPL15, TM9SF3, MRPS33, DERL3, COX20, HM13, PGLYRP2, MZB1, CISD2, DHCR24
